Source: Rummagene, which extracts columns of genes from supplementary tables. Genes are given as human symbols even where the study used another organism, and not in the table's order.

Genes (434): TNRC6B CELSR1 ZNF439 MT-ND2 ECE1 TBC1D5 SIPA1L1 SP140 ZBTB18 MT-ND3 CDK14 MCOLN2 TUT4 RABEP1 BTG1 SHISAL2A ADAM19 IFT57 ZNF92 ANGPTL1 SCML4 CCND3 MSI2 SAMD12 EBF1 DUS2 CAMK1D FCRL3 FLNB CCDC69 GNA12 FUT8 SEMA4B CD52 ILRUN KDM4C TCF4 DIPK1A KCNN4 ACSM3 CHMP7 DGKA TNFRSF13C P2RY8 CPED1 STEAP1B TTN ATP8B1 ATF7IP2 SLAMF6 TMEM154 ADGRG5 SLC44A2 RIC3 PATJ LRBA LIMD2 ST6GAL1 ZBTB20 RABGAP1L IRAG2 RASGRP2 C1GALT1 TNFRSF10A HBB IL2RG IKZF1 PACS1 SNED1 CNR2 MT-CO1 CCDC141 PARP15 VAV2 GNG7 ETS1 TOP6BL PTPRK JAZF1 PDE7A ARHGAP24 BLNK RHBDD1 AK9 CCR7 RPS12 ADGRE3 IMMP2L NDUFAF6 INPP5F POU2AF1 RBM6 C12orf42 RIPOR2 XYLT1 ZC3H12D ARHGAP15 BCL11A NCOA3 ARHGAP17 TPD52 TRIM5 LSM7 DNAH11 MT-CO2 TLE1 ADD3 SEC62 KHDRBS2 E2F5 XKR6 BLK GPM6A TMEM243 RALGPS1 KCNH8 FIRRM HLA-B BTLA KMO CAMK2D ACAP1 ESR2 LY9 TNFAIP8 FCMR ROR1 CD79A ATF7IP XKR4 ZEB1 STAP1 CSNK1G3 RCSD1 ZNF544 CD74 CRYBG1 STK17A MT-CYB PRDM2 EZR ZHX2 CD180 SELL GGA2 SINHCAF SWAP70 BICD1 SIPA1L3 TAF4B WDFY4 CDC40 ZNF569 PHTF2 ADK B2M DPF3 SLC25A42 CYFIP2 SPIB PPP3CC MT-CO3 TRAF5 BBX ARHGEF18 TMEM131 LTB CLNK ADAMTS6 AGPAT5 AFF3 MAP4K4 CLEC2D BANK1 MAP4K2 COL4A3 SYPL1 GOLGA8B CD72 CLEC17A SDK2 DNAJC10 ABLIM1 SIK3 HVCN1 ZC4H2 VOPP1 AMN1 KLF12 LAMA4 PCDH9 MCFD2 BCL7A SPTBN1 RGS7 CD79B SP110 SMC6 COBLL1 UVRAG PXK IQSEC1 P2RX5 CCDC32 PIP5K1B SRPK2 FCRL2 CLMB SLC38A1 IL21R SIDT1 SMAD3 RASGRP3 TLR10 CLECL1 PLCG2 CD200 FCRL1 SLC16A7 MARCHF3 BCAS4 ABCB4 ZNF737 EAF2 MFN1 MBD4 JADE3 NCF1 PTPN1 STRADB TBC1D10C HIVEP2 NUP210 EIF2AK3 PLEKHF2 HSH2D HLA-A COL10A1 FAM117A AMZ1 PTK2B STIM2 COL19A1 ELOVL5 NUP88 HIP1R CD53 NSD3 CYSLTR1 MEF2C AUTS2 ATP8A1 IL27RA MAP3K1 LAMC1 IL4R POU2F2 FAM107B MTFR1 PKIG MS4A1 CD37 NEDD9 IFNLR1 SLC35F2 SMIM14 MCTP2 NDE1 BIRC3 MYH11 ATP2B1 STRBP ATP2A3 SLC14A1 DMXL1 ITPR1 CCDC88C ANAPC16 TAPBP SLC39A10 MGAT5 SNX3 AIM2 PAX5 ANKRD44 ACBD3 NTNG1 CARD11 ZNF318 ADAM28 RUBCNL KCNQ5 MAP4K1 SP100 SMCHD1 CYB561A3 SNX25 QRSL1 ZCCHC7 OSBPL10 RAD51B MICAL3 FAM3C ASB14 UST TCL1A SNX22 CNTNAP2 CPNE5 FOXP1 FCHO1 TMEM131L RPA3 MROH9 MARF1 RHOH SLC9A7 COA1 RAB30 USP6NL RPS27 LRCH3 RUNX1T1 TSBP1 DGKD ARID1B PPP1R16B PLAC8 LMBRD1 FOXO1 ANKRD28 CD40 ST6GALNAC3 TFEB MRNIP TMEM156 SLC12A6 LARGE1 SH3BP5 SCAF4 PLEKHG1 SGCE FCER2 QSOX2 SKAP1 RAB11A RABEP2 FCHSD2 FCRL5 SLC6A16 RIPOR1 PIK3C2B COL4A4 DAPP1 DGKG LY86 EPB41 LIX1 ARID5B OGA TRAF3IP3 GNB5 ISG20 RHEX CXCR4 L3MBTL3 SLAMF1 ITGA4 MZB1 MAST4 NR1H2 CORO1C TRAF3 OXCT1 CDCA7L ZNF827 NIBAN3 PLPP5 SCIMP SPON1 BACH2 PPP3CA CCSER1 IKZF3 PDZRN4 PRAG1 TGFBR2 SEL1L3 ZNF790 SETBP1 SMARCB1 PPM1K HIVEP1 EML4 ZNF107 STAMBPL1 TCF3 IRF8 ANK3 GAPT TSHZ2 FAM117B BCL2 PRKCB RPL37A BACE2 STX7 CERS4 CD47 ORAI2 ARL17A PRKCE ZNF860 KLHL14 NGLY1 ABCA7 CCR6 CD22 MARCHF1 DHTKD1 TLK1 PALM2AKAP2 ATOSA RRAS2 MALT1 PATL2 SEPTIN6 IRF4 FBXL7 DENND5B RALGPS2 AP1S3 P2RY10 OFD1
Column: 41467_2025_62964_MOESM10_ESM.xlsx-B-gene

Genes (881): DNAJC10 SLC44A1 RPS28 SDC1 ZNF490 CRELD2 HSP90B1 BCR XPOT RAB40B BLK TMEM156 EFCAB7 DGKI KLF12 SYNE2 IFNG FNDC3A AK3 PSMB4 RRBP1 CCDC167 WHRN MYDGF COL4A3 P2RX1 SNRNP70 WDR45 KIZ ERLEC1 AHI1 CACNB2 ARFGEF2 TRAF3 LY9 TMED9 SLC30A5 SLC33A1 RALGPS2 SSR4 E2F5 ARCN1 IRF4 SAMD12 MYO5C INSR SLFN11 XKR6 MRPS31 FAM117A TMEM184B TPM4 ALG9 RPLP1 ABCA5 CCDC196 PPIB JCHAIN AMPD1 FANCC HMGB1 TLCD4 ALDH18A1 EIF2A SLCO5A1 NFKB2 PCMTD1 SEC31A FAM227B MCTP2 TSHR PRDM1 TLE1 MCC MAP3K13 PRKRIP1 MZB1 GRK6 EPN2 SEC23B ERGIC1 POU2AF1 DENND1B KCNMB3 BFSP2 MLLT3 FBXL14 UBR3 PTPRS WARS1 AFDN IMMP1L MOGS PPA1 CEP70 STK33 SREBF2 FARSB IL26 GLG1 ASB3 UBR2 ATF7IP2 SMIM20 IQCB1 TSHZ2 TMEM134 KCNA3 EAF2 COMMD3 GEN1 PPP1R16B RAB8A MAPK1IP1L ORAI2 MAST4 RPL35A TOP1 RHEX XBP1 BACH2 LAX1 YARS1 ESR2 ECPAS ZNF814 SLC7A5 BICD1 APLF NTNG1 MBD2 MOXD1 WDR64 IFT57 MYH10 MLKL SCGB2B2 EIF3J UBE2O FOXP2 HAX1 IARS1 MBNL2 RBM6 FNDC3B TET1 NRXN1 TAFA5 UMAD1 NAP1L1 CAPN2 RAD9A TECPR1 TMEM154 CASP10 PDE5A POLR3B TRIO LYSMD3 IL5RA ORMDL1 RALY UGGT2 SRSF3 CLPTM1L TARS3 TVP23B CEP128 SEC13 PDK1 TTLL7 PKHD1L1 NOPCHAP1 GOLGA2 TMEM263 RPL3 GFPT1 ARF4 PTOV1 DNAJC1 CCPG1 NRG3 SSR1 ATP2A3 PXDNL NRCAM USHBP1 ZHX2 HELLS STAG1 PRKCI RAPGEF4 SLC38A2 HIVEP1 PLCG2 VOPP1 P2RX5 GLCCI1 FOXO1 SUB1 CLVS1 DDR2 KDM4C SRP72 PAX5 SNED1 NIPAL3 GBF1 TPD52 AACS DMGDH PLXNC1 GAB1 SOX5 IFNLR1 DESI1 HERC2 CCDC88C UBE2G1 KLF13 RPS24 MAPKAPK2 SEC23A SEC63 HEXIM1 GALNT2 SNX25 EHBP1 TIMM44 TARS1 SWT1 GPR160 UBE2H EEF1B2 DENND2C SYNC SYNE1 LIN9 PRDM15 MTMR1 TXNDC5 NRDC MYO3B ST3GAL2 HSD17B4 XRRA1 RHOH ATG5 RALGPS1 SLC35D4 PLPP5 BCL2 MS4A1 SON BTN3A1 PTK2B CALU SELENOF RHBDD1 ZNF664 NFXL1 ARMCX3 SUN1 EEF1G RARS2 DAP SEC62 MEI1 PARD3 HERPUD1 ELL2 LARP4 SYVN1 RNF122 RPL32 ISG20 MARCHF8 SCMH1 ZNF706 DDOST PAM SIL1 LLGL2 DIPK1A HIBCH ERGIC2 UQCC6 SIPA1L3 HMCES CALR NXPE3 FAM174B ZEB1 SPAG1 SLC37A3 CDKN1B ZNF37A TMA16 ATF5 PPARA BHLHE41 GTPBP1 SEMA4B SLC38A10 WIPI1 ASXL1 EPB41L4A SRPRB SLC10A7 ACOXL CHODL EML2 HHAT CACNA1C HSH2D RPA3 ATP10B SLC17A9 EEF1D BET1 TRIM73 SEL1L3 UIMC1 ALDH1L2 TUT4 RPS27 GNB5 CLCC1 TEX9 QPCTL VWA8 PNOC TCF3 SEC24D PDE4D PDIA6 LRIF1 RAPGEF2 HIPK2 TULP4 LYPD6B ITGB8 DCC TPT1 CFAP54 ALG5 GPSM2 MAGED1 SELENOS CCDC32 MED13L ELK3 PDIA5 TNKS STT3A TOGARAM1 TBC1D30 MACO1 ORC3 TXNDC15 HSPA5 ST6GAL1 RASSF6 RPL41 NCOA3 EFHC1 MAGT1 PTPRB RBM39 RUVBL1 ECHDC2 EIF3M EIF1AX CDV3 NOP58 PITPNB SECISBP2 PTPN1 IDE PAPSS1 RIPOR1 CD99L2 TPST1 AVEN MGAT3 RPL10A UNC13D N4BP2 HNRNPA3 SPCS2 SEC61B SETD5 PDZD2 FAAH2 AZIN1 PRDX4 OSCP1 CAMKMT ITGA6 PMM2 NUDT4 FKBP2 STX5 TRAM2 MICAL3 EML6 FBXW8 PARM1 GNG7 FOXO3 TOR3A COX15 SYNE3 CLIC4 MROH9 GIGYF2 WDR25 BTLA ECE1 LPCAT4 PTPRG EML5 TMEM117 TMEM39A RAPGEF5 PQBP1 PDGFD C11orf65 TMTC2 ZCCHC7 SEC22A UBC PAIP2B SH3BP5 GPR180 UFM1 KLHL6 CDC37L1 SLAMF7 NUP210 FBXL2 PPCDC ENTPD4 BTN3A2 SPATS2 EXT1 KNTC1 SEL1L MYO6 CBY1 LARGE1 TLK1 CALCB ERN1 COPG1 MORF4L2 ZRANB2 GOLGB1 IL6ST ITCH ZBTB38 SLC16A14 CCDC134 PRRC1 DDX18 ANGPTL1 GLT8D1 GMDS SULF2 CYTIP LRRN1 FBXO16 EXOC4 SUDS3 CADPS2 PDIA3 DNAJC25 ADGRG5 PIK3R3 PHC3 GOLGA8A BMP6 TOMM7 TRMT11 TOP6BL TGM1 NADK2 OSBP2 MT-ND3 DCPS SMC6 GIPR ATG2B LPIN1 LCORL RBBP4 CPEB4 CAV1 LDLRAP1 RPL27 SRM KLHL42 KDELR2 ACKR4 TSPYL2 PDIA4 SELENOI SAXO6 ZNF587B COBLL1 ANXA6 MSI2 PPP1R13B SRPRA SRRM2 SDK2 PMEPA1 NUGGC GRAMD1C DDX17 ATOSA CDK14 SEC14L1 WNT5B ANKRD16 AKAP9 IQCH ARHGAP44 EDEM1 KCNAB1 BCL11A KAT6B ZNF215 PPM1K NDUFB3 ZFAT ZNF248 ERC1 LMTK2 OSBPL10 UBA5 NBAS FCRL5 TRAM1 ADAM19 ITPR3 PIN4 RINT1 COL10A1 OXCT1 MANEA TCEA1 SLC15A2 HMGN4 ATP5MK EDRF1 SEC24A GOLPH3L HYOU1 EIF5B BTD FAABTP FBXO10 TRIB1 KHDC4 MAN1A2 DPH7 TBC1D23 IL16 COL24A1 UQCRH TTC3 AGBL5 HOMER2 RPL36AL TMEM182 CSNK1E FBXO46 HDLBP RAB30 TBCEL STAP1 SLFN13 MYO1D SMARCB1 CCDC69 FCRL2 PCDH9 SETBP1 FCRL1 TMED3 SLC38A4 PJA2 CASP3 RPL35 DNAJC3 CCDC117 KCNQ5 FUT8 NDUFAF6 GOLPH3 HID1 TRNT1 TSBP1 CARS1 ZNF827 SND1 TIMM17A KIF21A STARD5 KCNA2 SLC35F2 DDX24 GLO1 BCL2L1 LIMD1 SVIP RPS21 JSRP1 ZBTB20 KANK1 VCP DOCK9 RAD17 CSPP1 LARP1B NT5DC1 CLMN TMSB10 DERL3 RPS2 EIF2AK3 MFSD6 SLC1A4 CRADD BANK1 NEDD9 SSPN MTDH ZBP1 ALMS1 COPE AARS1 MAP4 MON2 MAN1A1 USO1 WRN TSLIG1 DDX5 TENT5C EPB41 CCDC39 L2HGDH FANCA SPON2 SPCS3 ERAP2 TNFAIP8 VPS13A SAR1B ZDBF2 STEAP1B PALS2 EBF1 DENND5B P4HB GTF2A1 CCNC DTWD1 API5 GOLGA8B TMEM120B C3orf70 RRAS2 XRN1 EDF1 LRRK1 RPL7A PATJ PALM2AKAP2 ATF4 ALG14 ABCA7 CD38 CPNE5 ACTN4 CLMB IKZF3 SEC14L2 STRBP MCEE AGBL3 PIM2 ITGA8 FAM3C LMAN1 CNPY2 SLC7A1 DUSP22 SERTAD2 TMEM214 TP53INP1 ATP8B2 USP11 ACAD11 PLEKHA8 PGM3 CDRT4 TXNDC11 SEMA4A USP48 ZNG1E KLHL28 CCNL2 FDPS UBXN4 RABGAP1L MEX3C RPL23A ATP8A1 TEX14 KCNN3 JMY GOLGA3 AK9 SH3GLB2 CREB3L2 SPOP SERP1 TMEM41B TNFRSF13B LRGUK SSR2 SRP54 MBD1 HM13 PPP1R9A MNS1 FBXW7 DAG1 FRK SLC25A42 FZD6 FLT3 NEURL1 MCFD2 EZR INPP4A LAMC1 TMC3 FKBP14 PGRMC2 GPHN B9D1 SLC38A1 SSR3 SEC61A1 IGF2BP3 ACTL6A FCHSD2 UAP1 MROH8 TAF4B CRYBG3 GLS CARHSP1 TXLNB NGLY1 NUCB2 ANKRD36B ARHGAP42 AKAP17A NOL3 PPOX EPRS1 GALK2 DCAF10 GAS2 PREB ANXA7 ITM2C LARP1 HIP1R SP140 KAZN UBE2E2 WWOX POLH PRKD2 ARFGAP3 TVP23C MACC1 ACBD3 CGAS RNF169 ARMC2 BLNK BIRC3 ARL1 UBE2J1 TNIP1 MPRIP PTPN4 DDAH1 ACSS1 SRP19 SLAMF1 TLE3 LIN52 DPF3 FBH1 MYO5B MIB1 B3GALNT2 LRP2BP RASGRP3 H2AC6 NPIPB15 SPAG16 SLC41A2 FKBP11 ARID5B SRBD1 EIF3A SEC11C MAN2A1 GNL3 TRIM2 GARS1 ACTR3C SCFD1 CHST15 COPB2 RPL37A PRKD3 SCAMP5 TTC12 HIVEP2 LRRC4 CLINT1 GORASP2 S100A6 PIP5K1B AIM2 GMPPB OGT CLIC5 MANF CDKAL1 RIOX2 SYTL1 RPL13A SLC2A11 PABPC4 COL4A4 SIDT1 DERL1 MAGI3 ANAPC16 COQ4 CSGALNACT1 RPN2 ANKRD28 VPS37B TPTE2 PTCH1 DSTN ESR1 BCL2L11 TOX2 CEP97 RPL21 CALD1 CHRM5 KIAA0513 PRKD1 PRCP EIF2S2 PYGB BTG2
Column: 41467_2025_62964_MOESM10_ESM.xlsx-Plasma-gene

Genes (657): ZNF700 TUT4 CPNE5 LGALS3 ADARB1 DUSP10 RALB PDE3A PRDM5 DEPDC5 AQP11 HS2ST1 ZFYVE28 ATP6V0A2 GNB1L BTN2A2 LAT2 MAGI2 NME7 FERMT1 ANKRD28 FAM241A ARHGEF6 TMEM150C SLC43A3 NAP1L1 MICU3 RUSC2 CCNH CERS4 HPGD KAT6B LPCAT2 APLF CD200R1 ACTN4 RGS2 PALM2AKAP2 KCNQ1 SYTL3 NELFA CHN2 SLC18A2 ITGA9 CDRT4 RAB32 ZNF821 CAST PARD3B GLOD5 CALD1 ST7 IL1RAPL1 MLPH HIPK2 STRADB SPTBN1 CSTPP1 MYB GTF2IRD2B MARCHF3 POMZP3 CPSF6 LMNA ABHD2 ARID1B BTK ARHGEF12 RBMX NEK6 NMT2 GNA14 SEC31A ST3GAL3 BBS4 MYO6 KLRG1 CNRIP1 ACOT11 CCDC92 ZSWIM8 AGPS ABCC4 RAI14 MCTP2 UBR4 TMEFF2 ENPP3 ANTXR2 ATP2A3 FMN1 MFSD6 CNST ZNF445 SNX5 CTTNBP2 ZNF69 NTM UPP2 SAMSN1 KIF13B IL5RA JAKMIP2 EYS PRIM2 PROS1 ASRGL1 TSEN54 CRLF2 SPDYE3 SLC24A1 RUNX2 CTR9 CCSER1 CD84 TP53BP1 S100A6 CMA1 TTC23L GMPR TRAF3IP2 MAOB ELF1 RRP1B ZC4H2 PLGRKT PAG1 TRAF5 SGIP1 COBLL1 SEC14L2 CTPS2 ABCC1 TMEM220 SLC16A4 VPS37B RAB44 HPSE2 GATA2 SYCP2L RHOH RPS6KA5 TEC ANKRD27 ZNF814 MCF2L2 SSBP3 BACE2 SPMIP2 CASP6 PCTP MAN2A1 SGK1 SKAP1 ATP8A2 CADM2 TRIM24 AGBL5 BTD COL13A1 GSTM2 TTC28 AP3S1 SLC44A1 PTPRS ZBTB20 REV3L GALNT3 KCNIP1 CCDC141 SUPT20H STXBP5 KCNMB1 COX16 DLG2 NFE2L3 MS4A4E RHOBTB3 LGALS8 PIK3R6 SLC11A2 TRPV2 SQSTM1 GCNT4 DCLK2 CBFA2T3 RYR3 LRP1B PRKCE ZNF439 CUBN PPM1H SCGB1A1 MAP4K4 ZMYND8 TMEM44 SLC36A1 PLXNC1 FABP5 PRAG1 EFCAB14 DIP2C TESPA1 NAALADL2 VMP1 NRCAM ALS2 SECISBP2 TDRD3 PRKG1 MACO1 SLC38A2 SLC2A3 CBFB CTSG CACNA2D1 DCBLD2 TTN ADAMTSL3 SPAG16 FBXW8 EDEM2 STAM SLC2A6 MTCL2 ST8SIA6 ZNF274 PDZRN4 TSTD2 ASTN2 ABCA5 PROCR NHSL3 PCNX1 SNTG1 CHD7 PAM BPTF VWA5A HDHD3 SEPTIN11 TSC22D3 NRXN1 LYST ZHX3 EFHC2 TMEM273 TARS3 POU2F1 CHPT1 PDXDC1 STK32C SLC35D1 ZNF440 PLPP1 SEPTIN2 MTR SORBS1 ST8SIA1 TENT5A AGAP1 VPS13A SLFN5 PDCD1LG2 PLAT TCAIM BMP2K GNS TSPAN7 CD109 EVPL ZNF395 PHTF2 MAPK6 MALRD1 RAPGEF2 MCTP1 PRKCA PPP2R5A MSI2 FOSB PRELID2 UNC13D FAT2 CNIH3 AKAP13 RANBP17 HIBCH CDK15 FNIP1 CD82 SLC4A5 GPAT3 PLD1 TEAD1 MPZ NRG1 ZNF420 LRCH1 MYO16 CPA3 DNAJC1 TMEM233 LDLRAD3 STX3 TOX LIF TMOD1 RRAS2 LAMA2 CADPS SLC24A3 TENM1 RPP38 TMEM154 FARS2 CD22 EVA1C CREB3L2 SRSF5 CYP7B1 SYTL2 WDR27 VIM CPM PRSS12 SOX13 PGBD5 ERG KREMEN1 ZNF175 TPSB2 KIAA1549 HPGDS TRAF3IP3 PRKG2 MARCHF8 GNAI1 RFX3 SH3KBP1 EPN2 GCSAML IQCN TNS1 SMYD3 PPP3CA IKZF1 TGFA ZNF704 OSBP MS4A4A PTGS1 SERPINB1 ZC3H12B NFIB EPB41L1 SLC39A11 LAPTM4A PLCL1 RASSF1 PZP TTC17 PKIG PDLIM5 TPST2 CRBN ANXA1 RAB27B PARVB KIDINS220 SLC44A2 FAM222B DUOX1 FER ALDH1A1 LDB2 CDH12 EXTL3 WWC3 WNK3 ELMO1 GLRX PHF20 SRGN SLC60A2 ELL2 LEPROTL1 DMD CALB2 CPNE8 TMEM108 BABAM2 EBF1 PIK3CA MELTF ADGRL1 SCMH1 KANSL3 TRIM63 LAX1 GNPTAB TTC7B NBEAL2 ACBD3 SLC45A3 LINGO2 NEO1 TVP23C CDC14A SYN3 CFAP36 HDAC4 RGS17 ELOVL7 AKAP19 SEPTIN9 DOCK10 SMARCAD1 PPP1R37 ZNRF1 P2RX1 NBEAL1 INTS6L STXBP4 UGGT2 ZNF675 IL33R TIAM2 ZNF433 ECHDC2 HK2 GALNT6 KCNMA1 SLC4A8 ACSL4 GOLGA8B EXOC6B NDEL1 MEIS2 HDC DNAH14 NFAT5 ADGRE2 RENBP BMPR1A H3-3B CLDN20 CLASP2 PRKX NCKAP1 LMO4 VAC14 IL4R SLC27A2 PAQR5 ERN1 CCDC88A TNFRSF21 FBXL13 MAML3 CLU TIMP3 STXBP1 MAPRE3 NAV1 CD44 PALLD CPA6 GBE1 EXOSC8 EMILIN2 A2M TFB1M ARHGAP18 TRERF1 STXBP6 DENND4A ZNF618 ZHX2 PRIMPOL TFDP2 C21orf91 ARHGEF3 AFF2 PDE5A WIPI1 MS4A2 SCFD2 NBEA ACER3 KIF26B PDE4DIP SORT1 CDK8 ANKRD31 PRKCB KIF13A APBB2 LONRF1 SLC8A3 TRIO MCU ZNF521 CD69 GSE1 USP48 NKAIN2 RAB11A RIC3 ZDHHC17 ANXA11 NEDD9 ALOX5 OTUD7B SVIL GTF2IRD2 ADAM12 ITGB8 CACNA1H SPECC1 C1orf21 ELOVL5 NREP FERMT2 BNC2 SPATA13 FRY ITPR1 BATF MYH10 NR3C2 IL18R1 RAB38 TMC8 RAP1GAP2 ST3GAL4 OSBPL8 MSRA LAT SREBF2 SCN7A VAV3 ABHD17B RPGR ZNF138 SIGLEC6 RYBP GRAP2 STAP1 ADAMTS3 RAPGEF5 ASAH1 PTK2 PIK3C2B PDCD4 NDFIP2 INPP5A LSG1 ARHGEF40 RAB37 ELMOD3 HSPG2 AHI1 RGS6 TRPC1 ZFYVE9 CTNNBL1 LRP4 GAS7 CRPPA FREM1 PAQR3 PLIN2 MYO10 RHEX NRROS DNM3 LMTK2 TNIK COL18A1 IGFBP7 NME8 ACER2 MICAL3 EPB41L4A MAGI3 VCL DLC1 MAST4 SEPTIN8 MYO1D IFITM10 TLDC2 EXT1 SLC10A7 BLVRA MITF EDARADD PLEKHA5 FOXP1 CSF2RB MROH7 CHST12 MBOAT7 ZNF544 OSGIN2 MAPK1 RASA2 GALC PKP4 SLC14A1 NEK11 LEO1 NBAS DPY19L1 ATXN1 PREPL VWC2 TPSAB1 TRNT1 NLGN1 TTC39B PTGER3 DENND1B WDR41 KANSL1L RGS13 KIT DACH1 BMERB1 RAC2 SLC9A1 PBX1 NIBAN2 PARP4 KIAA0040 GPR141 OAF ALMS1 NDST2 BTBD10 POLR3B MORF4L2 SPTB PTPN7 PDE7B LRIG1 RFX2 ANXA6 ZNF790 TPSD1 MCUB AP1S3 HS6ST1 CPPED1 SLC38A11 ZNF551
Column: 41467_2025_62964_MOESM10_ESM.xlsx-Mast-gene

Genes (2093): SCFD1 INO80E SREBF1 TMEM255B SAP30L ALDH1A1 P4HA1 WDR17 SEMA4B GANC PTGR3 C9orf85 CPQ RCAN1 LARP4 RBM28 HMOX1 LSAMP DIP2B DCAF8 STX12 RFX2 MUC20 RNF150 SZT2 PHLPP2 USP38 SLC25A20 RAB20 SIRAL1 UMAD1 LRRC63 ARL3 ZBTB26 TTC23 SH3YL1 TTC7A SNX6 CLCN5 COX7A2L ZNF664 PDE7B ZNF717 SETD5 RXYLT1 UVSSA PDHX MKLN1 HTRA1 TMEM14B GNG10 SIRPB2 NBPF9 CIAO2A SREK1 COPB1 GCOM1 NFE2L2 LONRF1 UBXN4 SERTAD2 FMO4 SEZ6L ITPRIPL2 ZFP36L1 VSIG10 CNEP1R1 CREG1 SEM1 TMEM150B DPY19L4 RANBP2 LTBP2 LEPR WDR59 ANAPC4 ALS2 UBXN2A S100A8 SPICE1 PLEKHG5 HCFC2 TERF1 RCN3 GLUD1 CHID1 ARHGEF10L RUFY2 KIAA0232 KDM4A ZNF528 SIDT2 ARL13B LTN1 IDH1 PDCL TM2D1 YPEL2 SPIDR MAN1C1 FAM20A NCF4 ARHGAP8 DLGAP2 RHOQ PCNX4 PEPD DMXL2 SLCO2B1 GFPT1 CELF1 RBM15 TBC1D14 MAPK6 CD163 MPHOSPH6 MTMR12 ZMIZ1 SLC40A1 PSEN1 ZSCAN30 SLC25A24 SPTLC3 LPP KATNIP DMAC2L NDUFA5 UGGT2 SUMO1 APTX MTHFSD IRF2BP2 EIF4EBP2 FGFR1 STARD13 NR1D2 MAP2K5 CREBL2 ZDHHC7 UBE4B MLLT1 ARHGAP12 CCDC32 ARHGEF12 GRK3 POLI CABLES1 OSBPL6 IFT172 TMEM260 AAR2 WASHC2C EMP1 SLC25A30 PLEK DCAF12 ZFHX3 GOLGA5 ENTPD6 KIAA0586 NFRKB CD200R1 SCAMP5 LEMD3 YTHDC2 SLC35D2 FEM1B HACD2 FARP1 NEU3 ZMYM1 ARPP19 METRNL KCNE1 MED25 MINDY2 MRPS35 C3orf38 CFB SREK1IP1 CLIC4 SIGLEC1 PIP4K2B COX11 TM2D3 CCDC191 TRAM1 PRKAB2 MINPP1 DVL3 RSU1 MAP7 GPR137B MPHOSPH10 EEF1AKMT2 PARP6 CDC42BPA KLHL7 SERPINB8 ZKSCAN4 ECT2 PBRM1 C6orf89 SNX24 NDUFS4 MNT MFN2 INTS9 MBIP TMOD3 YTHDF3 RHOBTB1 POLA1 SPRED2 BCL7B GEMIN8 AFG1L LAMTOR3 LRRC2 PTGR2 CALCOCO2 NUP133 SLC66A2 TAF7 GOLGA4 TBCEL GNL1 SNX13 BRD8 POLDIP3 SLC43A2 MECR HOXB3 CEBPB DTX2 OSTC PPIP5K2 PDCD1LG2 TTC8 EIF4H POGZ AGFG1 HIBADH UBE2E3 ZNF587B NFATC1 ADAM15 TLR4 ATP6V1C1 PTPN12 GDAP1 NDUFB1 TNFRSF25 CD99L2 SIAH1 MVB12B TPM1 N4BP1 SETD7 LAMP2 SLC9D1 TRIQK DIP2C CEP162 AHCYL1 SBF2 NAA35 TEC GTF2IRD2B CEP44 VIPR1 DOCK7 KIF5B CLTC SNX25 REV1 PSMD11 TDRD10 STX2 CORO1C DAAM2 GFOD1 LGI2 EIF2AK2 SNUPN CTSL PLTP STRAP IMPA1 ETNK1 HNRNPR CAMKMT CTNNA1 TRIM14 DHX29 PPP5C RTN3 TBCA SS18 ATG12 TMEM37 SNCA ARMCX5-GPRASP2 NOTCH2NLA ASPH PURB AHCTF1 SLC38A6 PVR CAPZA2 NSFL1C TENT4B DMXL1 UCKL1 GTF2H1 DRC8 ZDHHC6 SKP2 SH3BP5 WDR75 ZFP30 CYP1B1 MED24 ZFYVE26 PLA2G15 PLEKHA1 PSMD14 MKNK1 EPB41L3 DAB2 PPP2R1A ZNF746 AIMP1 REEP5 VAV3 CUEDC1 SNX9 CASP10 IRAK3 EMC2 ADCY2 EMILIN2 SNX8 TFG AKAP7 CENPE RBPJ GRIN2C KLC1 UBE2D1 RRAGC NPC2 RAB21 MAP4 TMEM176B RAP2B MFSD11 NRP1 MARCO ARF3 COPZ1 MACIR NFE2L1 NSMCE2 KANTR PSMD7 TNKS GPI IMMP2L ABCC1 TMEM165 SETD4 PER2 USP40 CRY1 TIMM23 KIFC3 PTPRM PTPA ALDH7A1 RXRA PIAS2 CPSF6 NACC2 HAPSTR1 STK3 TSEN2 CNTLN SCYL2 RBMS2 NUBPL NPHP3 SHLD2 ZSCAN26 SPTLC2 MAFG MED22 ABAT THEMIS2 CLHC1 NEK3 ANO6 HADHA LIMD1 RAB18 SLC25A13 ZMYM2 PROS1 DCAF17 TCEA1 TFPI PCGF6 CROT NBR1 B3GNT2 USP36 FCGR2B SGTB ANKRD13C PPME1 LRRFIP2 AP3S1 MFN1 TMEM144 TSPO YWHAZ TGFBR3 ATF2 LRRC4C IL16 NT5DC1 CLCN6 PLXND1 C1QB PREPL LRRC41 EIF4B LILRA6 D2HGDH FRS2 PDXK NDUFB2 SHPRH KIAA0753 GLIS3 C1RL SFXN3 MRPS28 NUDT4 ENOX2 BCKDHB GFRA2 SLC18B1 FXR1 LRRC28 FOXO3 PTPDC1 SHB REEP3 USP54 STEAP1B ZFYVE1 ARSB DENND5B PRUNE2 LDLRAD4 FAM204A LGMN FHIT PRKAR1A RCBTB1 FSD1L ATP11C OPHN1 NCF1 SLC39A8 TRIP12 EEF2K FANCL MDH1 ANTXR2 HPF1 MCEE SPART CMTM7 WDR41 NBPF14 RGL1 POU2F1 PPM1A MIPEP TICAM2 THOC7 DCP2 BCLAF3 HRH1 GABBR1 RALB ECI2 VEZF1 EIF4G1 BKGD AUH ANK2 PPA2 GDAP2 LARGE1 TWSG1 TAB3 BIRC2 AP4E1 PTPN18 GOLGB1 NFIA RTN4RL1 TMED8 SLC44A1 ANXA7 SENP2 KNOP1 SMG6 FRMD3 PPFIA1 TOMM70 HIPK1 MYOF TGFBI CTTNBP2 TTN CDS2 SNX3 RCOR3 IGF1 NIPSNAP2 CEP89 PSMG2 POT1 ATP6V1D SELENOI CHSY1 DYNC1I2 BBS5 CPEB2 PJA2 ACP3 LRIG2 SLC4A2 GFOD2 SSR3 HAVCR2 ZNF26 ZFP64 MRS2 ZNF566 VPS26A EEA1 SLC36A1 ATP6V0A1 SMIM8 CRYBG3 HSCB KLF9 EPAS1 SELENOS CSNK1E PHKB CAT MBD2 MAT2A BTBD8 PTGR1 WLS SUGT1 PLOD1 RAB14 CWC27 SUN1 CREBZF ZC3H15 AOPEP SNX16 RUFY1 KIAA1328 ATF7 DNMBP CACNA2D3 RMDN2 UBE3A CDC14B MYO7A RND3 ZNF518A CD164 TBC1D15 SLFN11 ABLIM3 NCOR2 KLF10 STRN3 KIAA1586 RERE CCDC186 VAMP4 FAM91A1 B3GALNT2 SSB USP14 SLC66A3 ICAM1 ZBTB37 EIF3F CEP57L1 STX7 PDIA6 EIF3E SAMD4B SLMAP MBTPS2 GTF3C1 NRP2 FCGRT SHE PGD WDR19 PDK4 CPNE2 RIN2 CALHM6 PRKAA1 ABHD3 PRNP PCBP2 TCP11L2 LPAR1 ARFIP1 GAPVD1 CCDC66 COQ5 ABCA6 ENPP2 UFM1 CCDC171 THAP6 PRDM4 ERO1B DTNB GLRX3 SLC30A4 WWP1 LATS2 SPATA6 ING3 NAPB NAV2 EPRS1 CCDC30 PFKFB2 LSM12 PNPLA7 ZSWIM6 CWC15 TAF1B SERINC5 APP RIOK3 SOCS4 TSPAN4 NCOA4 PLXNA2 CYRIA TLK2 METTL22 PPP3R1 ITGB5 TSHZ3 IPMK KBTBD12 TXNRD1 VPS13B SHMT1 TAGLN2 EBAG9 WASF2 MXI1 TMEM41B THUMPD2 SPOP ZFP36 KCTD9 EXT2 TFRC SEC24B MAMDC2 TNFRSF1A LSM14B ACYP1 ATF6 HEATR3 BLZF1 ELAC2 USP12 RANBP3 MAP3K4 RSPH3 PTPRG ZNF587 RASGEF1B BRI3 BCAP29 GTF2A2 CYTH1 ZBTB38 XRN2 MLKL LILRB5 PAK4 GIPC1 MAFB ZBTB4 CERS6 MUC6 MTRES1 RHOU CEP43 C5orf15 CEMIP2 NAPEPLD IPO5 DLG1 ULK4 GRK5 NIPA1 CCP110 NPTN SEC23A ACOT9 TTLL11 TMEM117 SDC2 SASH1 KIZ DYNC1LI2 COMMD9 RUFY3 EMP3 SLC25A3 PPP2R5E MFHAS1 F13A1 TCAF1 RREB1 ZNF410 TOR1AIP2 MAPK1IP1L FMN1 TOM1L2 FRA10AC1 PES1 COLGALT1 RNF11 BLVRA HTD2 TTC28 ACVR1 DDX42 FXYD6 STXBP3 PLGRKT FAM117B PSMC2 RAB28 CAPS2 PLEC DERA MINDY3 RNF146 TXK FAM76B DDX1 ATP5MC2 ORC5 ZNF532 KLF3 FAM110A SPPL2A G3BP1 MAGI1 MLLT10 LYVE1 RBMS1 TBC1D16 MS4A4E PCTP FRY DUT FRMD4B RARS2 ARHGAP18 FBXL4 NR3C1 SH2D4A LSS CARD6 SLX4IP SERF2 TNS1 SNRNP35 TRPS1 DNAJC25 YES1 MCTP1 PLPP3 NR1H3 UFSP2 P2RY14 MLEC UFD1 GOLIM4 PBLD PLEKHM2 ROCK1 SCML1 ZMYM4 ZBTB34 TCF4 LONRF3 ZYG11B TIMP2 POR PSKH1 CCDC180 ACTR10 EPN2 CCDC102B MALSU1 IDH3A PDE4DIP DEPTOR CCDC138 PPIL4 INO80D TXLNG PYROXD2 RALBP1 MOB2 PSPC1 ARMC2 MARCHF6 UNC45A BBS4 PAPSS1 QDPR ZNF844 GNG2 UHRF2 SCAF4 MTSS1 PPM1D KLHDC1 C4BPB COLEC12 BMPR1A STON2 FOXJ2 PWP1 FKBP15 ME1 PSMD9 SMAP2 TECR PLEKHG3 CD163L1 LIMCH1 EEF1AKMT1 TECPR1 ZFY CD55 USP31 OAS1 ZFAND5 DFFB DYNC2I1 ATXN2 HSD17B4 ZCWPW2 WDR45 ZNF449 PACS2 ACVR1B TOLLIP FECH ZC3H14 SELENOP ABL1 NOL3 INF2 EPS15 PAXBP1 ICE1 TBC1D2 ESD ANKDD1B NBPF15 ETFDH TCP1 GASK1B PDLIM5 IARS2 SMPDL3A CFD ZNF510 NRROS MS4A7 WDR81 INPP5B SUFU LAP3 CTIF KIF13A FER FAM199X CLEC10A ACAD11 DTWD1 ATL3 NUDT9 DAPK1 FAH RNF10 STXBP4 NR3C2 PAPSS2 C4orf33 RAPGEF2 ZNF117 DCUN1D1 UBP1 GMFB CRYZL1 N4BP2L1 ZBTB7B ZC3H7A ASXL1 SRGAP2C EXOC1 KCNMA1 SLC26A11 ZC2HC1A FIG4 PDS5B PAN2 ANKS1A ZNF146 ZC3H11A SNX2 ENOSF1 PCNP SLC31A1 NUP153 DNM1 CBX6 APOOL RNF185 PALB2 GLUL SECISBP2L PRKCI SOCS5 BTRC ZZZ3 IFT88 DICER1 ARHGAP6 CLIP4 RNF145 ZNF496 BBS9 TGFBRAP1 FPGT ABCA9 PRSS23 SDCBP NCOA6 CALCRL SLK VPS50 CPSF7 ACACB MYO1C PDIA4 CPLANE1 ITSN1 PHC1 PIP5K1A FRRS1 PMS1 PER3 DSCAML1 PIGX ZNF318 SS18L1 RNF141 PROSER1 DCTN2 ANXA1 COPS4 MS4A4A BORCS8 IFT43 DHX9 SMAD5 WDFY2 SLC22A23 YBX1 CD68 GATM PDE2A HECTD1 FAM151B TTYH3 ZRANB1 FKBP3 MIB1 WDR26 COQ8B CTSA VPS54 FNIP1 CCNT2 TTC1 NBEAL1 YBX3 CILK1 EPS8 HPN LRGUK CCNL2 AP3D1 SMARCAD1 PLA2G4C MAP3K1 SSBP2 FHIP2A NBPF10 CTSB THAP12 IL2RA CPEB4 GNPDA1 KIF1B UBE2Z ARFGEF2 FNDC3B RXRB SMS CNBP MTMR2 TLE4 MOB3B TTL PLCL2 WSB1 LHFPL6 BCAT1 OSBPL11 AEBP2 MPEG1 CTDSPL FKBP5 WASHC5 ODR4 ELMOD2 SPAG9 CLIC2 CDKL5 TIA1 ABCA1 MAST2 ARHGEF7 CMAS BTBD2 TMEM236 SRSF6 ARNT NEK1 KLF4 MSL1 LARP1 IFFO1 GRAMD2B SEPTIN10 C5orf24 ATP5F1B LRRC37A3 DDHD2 GAB1 TRMT1L SLC9A9 THRB TIPARP ZNF37A PRKN CSNK1G1 BCL3 PTBP2 NUP205 DENND4B HECTD2 PLA2G12A RBSN GEMIN5 VAPA GANAB COG7 ZNF337 PLB1 VAMP3 KLF2 CASC3 MYO5A MTM1 ROCK2 SNX19 AGPAT4 ACVR2B SPATS2L ARMCX4 VAPB AFF4 ATP5PB TBC1D10A ZCCHC24 ZNF84 RAD17 MRPS21 ZYX PANK3 NPL PTK2 RASGRP4 PALS1 OCRL KATNAL2 SOX5 PEAK1 HGSNAT PLOD3 PEBP1 RAB5B TNS3 IQGAP2 ZDHHC3 ITGB1BP1 COMMD1 RAB9A CRY2 CDC42BPB PRLR TMX3 NADK2 DPH6 TNRC6A GIMAP5 DCTN1 UNC13B CEP350 ACSS2 FGFR1OP2 FGD4 UBE2G2 TMEM135 TERF2 NPHP4 KL NDUFS1 CUL4B FAM219A TCN2 METTL15 COMT RELL1 LACTB2 AP1S2 HMBOX1 ARRB1 ZHX1 EPC2 ZNF621 EVI5 LZTS2 DLD BNIP3L MIER2 CYBRD1 CFAP44 RBM12B RGL3 ICE2 SPECC1L NHS TXNL1 STMP1 XPO7 TRIM37 ZBTB16 SUMO2 GNG5 LTBR IFT122 MTX2 BNIP2 HIPK3 ZNF559 NFIC RAB3GAP2 PICK1 CPSF4 SMYD4 AZI2 RPF2 ADAM9 LRRC40 NDUFAF2 SCP2 CCDC40 CHCHD3 SH3PXD2B DNPEP CAPN1 SLC38A7 AGPS ZNF493 C1QC NUPR1 PACRGL APH1B GALNT11 ZDHHC21 CERT1 RUSC2 FAM76A RAB11FIP2 GABRB2 ERI3 AHCYL2 RFC1 AP1M1 ZNF638 RIC8B CHMP4B NBEA HERC2 ZEB2 TLE5 TBX1 PNKD TRIP11 CALCOCO1 ZSCAN9 IQCE TUBB6 EDA RAD18 RASSF8 RAB1A NUDC EPHX1 HDX BBS1 UBTD2 FTO CCDC91 PRKACA CLDN7 ATG7 INTS1 TSC2 PARL UBR5 GORAB GLMP ZNF200 ZNF438 TOPORS CDC50A CCDC90B TPMT TFCP2L1 ACSL3 RAB39A PPP2CB PPP4R2 KYNU RECQL MICU1 OXR1 SH3GLB1 IL6R ADHFE1 LAMP1 NEXMIF PCMTD2 ANXA11 PHF2 HIBCH ZCCHC2 ZNF782 TFE3 ZNF326 NUS1 ELF2 BRD3 CLIP1 LRPPRC MNAT1 ALS2CL SYNJ1 USP32 SMIM3 LRRC27 SCN9A PPP4R1 SCARB2 GPAT4 UBLCP1 SNX29 SUCLG1 NASP UEVLD SESN1 DNAJB12 NLK CHUK SIAH2 DHX15 HHIPL1 DDIAS MAP3K20 DST ZBTB1 CMPK1 PPFIBP2 UROS ARL14EP COPA PLEKHO2 LRP1 CCDC50 GNG12 PTGES3 KDSR CNRIP1 GLCE NEURL2 UBR3 AKT2 FARP2 STARD8 MGLL NIPAL2 MAPK8 ZMPSTE24 ZFR KCTD3 WASL WWC2 SLC38A2 CD99 NUDCD3 KDM1B VAV2 SATB2 AHNAK TSC22D3 MKKS NSUN3 TUT7 TAF4 MAP3K8 NOAZFP CCDC93 ABCC5 CSDE1 CHMP2B AGAP5 CLTA NR2C1 BDP1 TTLL5 VDAC2 ZNF282 PHACTR1 SLC30A9 CPAP CSNK1A1 ARHGEF37 FLCN KIF27 MAPKBP1 UCHL5 UBA1 KIFAP3 ZNF445 SH3PXD2A CAPN2 NPEPPS SF3A1 CTDSP2 AHDC1 KLHL24 GOLPH3L SCO1 CPNE8 ANKRD40 VPS37A NDUFV3 SGMS2 SPATA7 PLBD2 TMEM248 GSDMA CCDC136 BRCA1 ZBTB43 STAB1 PAIP1 ANKH TPCN1 LY96 AP2S1 JRK JKAMP TCF7L1 HADH VPS53 APBA1 TRAPPC8 CNGA1 ZNF605 MPP1 STOM MBNL2 GSPT1 DOCK11 SPIRE1 SIRAL2 WDFY3 ZNF197 GSTCD SCAMP1 MCC FBXO46 GABPB2 ZNF140 TECPR2 EXOC5 CCDC141 CD33 RAB3IL1 PPM1L INSR DSC2 USP49 GNAI3 SEC22B MRPL13 RNF135 TRMT11 USP9X AMDHD2 DLG2 COQ4 PTPRO ATP5F1A RRAGB MERTK ZFX PHF20L1 NAALADL2 GPATCH2 ZNF875 OSBPL9 UTP23 DNAJC16 TMBIM1 ELP1 IRAK1BP1 RBM45 RBM47 IFT54 IFT74 MACROH2A1 FAM13A ZNF580 HIP1 CRYL1 NDFIP1 ESR1 LAPTM4A DDX31 ITPKC RABGEF1 HERPUD2 RB1CC1 CPT1A UACA DCUN1D4 PRMT7 SANBR POFUT3 RABGAP1 NISCH ATXN10 SLC2A9 KHDRBS2 NINJ1 NFXL1 RIMKLB EHD4 ZNF189 SLC35F6 NFIX PAM SNTB2 ARHGAP10 DPY30 IL12RB2 STAT3 SLC35F5 PSMC1 FAR1 EIF2AK4 IL7 SGMS1 SLC12A7 ICA1 SV2B STPG2 SEPTIN11 BLVRB ALG11 GAS7 MRAS MAPKAPK5 SWT1 EIF2S1 YTHDF1 RILPL1 DUSP3 SOCS3 RNH1 NUMA1 PMP22 HEG1 CRLS1 ANXA2 TGIF1 HSF4 ZWILCH PXN DOCK1 PRKAR2B GDPD1 GNPTG THOC2 SDC3 BAIAP2 ZNF451 PRSS36 CAPN3 CR1L ALKBH3 RPN1 MED4 EIF2AK1 EXOC6B GAS6 ABHD13 STX17 AKAP13 NAPRT OTUD7A SLF2 ARCN1 HAUS1 AFMID DSTYK RIOK2 SUSD1 JAK1 RSL1D1 PMPCB SLCO3A1 MGST3 COPG2 FLVCR2 CPNE3 CABP4 PDE4D ZNF514 RHOA FGD5 PDGFC KLHL9 REPS1 STAM2 LILRB4 GASK1A MMADHC ARHGEF11 NUCB1 ANPEP WDR25 MYO9A TBCK INSIG2 ZNF91 FLYWCH1 TMTC3 CHMP5 UAP1L1 EXOSC7 CLCC1 TRPM4 NMNAT3 SFXN2 RSPRY1 RER1 JMY VPS8 ITGA9 BPNT2 ALG14 MS4A6A RPE ZNF432 CRBN TMEM168 RALGPS1 PARD3B PHF14 GIN1 CRTAP RAD23B EPB41L1 NCOA1 PPP2R5D CD36 CBR4 CALM2 WDR77 BBS2 EXOC4 KLF7 HSD17B12 GGA3 AGAP3 WASHC3 FPR3 CYBB XPNPEP3 PSMD1 ADH5 ROR1 TSC1 APC ST7L MPZL1 STT3B MOSPD2 PCMTD1 TRAM2 LMNA AUTS2 DNAAF9 ZMAT3 DOCK6 LINC02798 PGK1 SCN1B HSD17B14 ASAP2 C9orf72 UBAP1 ACSM5 SLC25A36 CLN6 TMEM59 PCBP3 VGLL4 MFF WDR44 SLC37A2 DCBLD2 IQSEC2 NOTCH2 SAV1 ZW10 SPIN1 SP1 HYCC1 THRA ASAP1 DENND4C ZNF644 ZNF280D MCOLN1 OSTF1 SEC31A RPS6KA2 WDR91 ARRDC4 APPBP2 PITPNA ZCCHC7 TSLIG2 YWHAG YWHAQ UBAP2L TACC1 NBPF19 DNAAF10 CADPS2 IPO8 MFSD1 MAGI3 ZNF347 TMX1 IFRD1 SETDB2 XPA OGDH ZNF627 NSUN7 RCHY1 ATP6V1A ZNF706 ARMC10 FBXO8 CSNK2A2 KANK2 RRBP1 PYGB NPAS3 IGF1R BUB3 PXK CLPB PKNOX1 C2CD5 NEK4 UNC50 RAB31 MS4A14 ANXA5 HORMAD1 NDUFA12 GNB1L ADAMTS2 CAB39L CPM GBA1 CDC73 CIZ1 RNF13 RPH3AL FUCA1 RPS6KC1 EXT1 IQSEC1 OLFML2B IFT52 EIF4E2 ANKRD6 TFAP2C GREB1 KLF11 TLN1 DOT1L ZNF143 CMTR2 SYNE3 SEPHS1 FGF13 DCAF6 ALDH3A2 ZC3H3 ANKRD50 PTPN23 RABL6 FARSB SCARB1 EFCAB11 ODF2L PLD1 RAB6A SERINC1 PER1 FAM20B CEP164 SLC24A4 ANXA4 KREMEN1 SLC38A12 RIPOR1 IQGAP1 AGO2 CAPNS1 SEC63 CCDC149 PI4KB PSMA2 RNLS ANKRD26 RNF217 ESYT2 PKD1L3 CDKL3 MLH3 SLC5A3 GPR135 KRAS CMKLR1 TMEM106B HK3 ZNF133 CCDC82 ULK2 RNF103 ZBTB44 MPPED2 AP2A2 PIKFYVE C11orf58 SIGLEC11 NSRP1 GOLGA2 DIABLO TNFRSF21 TCP11L1 SRP9 PIN4 DRG1 PRRG1 P3H1 PSMA6 RASGEF1C COPS7B DROSHA SLC45A4 TMT1A MTO1 SLC2A8 PEX2 SCML2 CLK4 GIPC2 PAFAH1B2 MED28 TPCN2 PON2 PPP1R12B ABL2 ANAPC10 AFF1 SLC25A46 ARF6 ZNF395 DCUN1D3 UBE3B ST13 ARMC1 SYT1 ANKRD10 SLC35A1 ARAP2 CCDC14 SMIM14 CTSZ ERGIC3 VDAC3 ADGRL3 GTF2F2 CUL4A ARHGAP1 TET3 PSD3 TRPM7 CLK1 AP2M1 C2 NUDT16 TXNRD2 NECAP2 WASHC2A LAMTOR1 DYNLRB1 SESTD1 RAB5C NCEH1 TPD52L2 STK25 TIMD4 RALGAPA2 KPNA4 ZDHHC20 PRPF39 KIDINS220 HNMT PARG KRIT1 IQCK TENT2 C1QA ZNF429 CALU CBX1 CYP4V2 BLTP1 DGKH ABHD10 SKIC8 ZNF248 WIPF2 PSMB1 GMPS POGK SIN3B PLD3 CHM TNFAIP2 LNPK RNPEP SEC24D MRC1 CD209 CHN2 DAAM1 CLK2 VSIG4 C5AR2 POLN ZNF564 EIF4G3 NPLOC4 ZNF25 MAIP1 DENND1A DPY19L3 SRBD1 E2F6 GSTO1 GATB PLAA FBXO3 DOK2 NAGLU SNX7 ACAP3 FEM1C ELOA WBP1L PSMB2 MGAT1 CAST KHDRBS1 FOLR2 EMB VNN1 IL15 HP1BP3 LRRC58 STOX2 IL10RA EPB41L5 TOB2 NBPF1 BAZ2B SOS2 CLMN FAM174A ZMYND11 ACCS POLK RAB4A FBXO10 UBE2V2 ANO10 BTF3L4 DYNC2H1 ATOX1 MAN1A1 DNAJC10 TWF1 RENBP MAF CD59 DDX19A KIF1C DCP1B PGM2L1 AKAP11 SH3RF1 GALK2 NLN NAB1 SNRNP48 SORBS3 ANKAR CYB5D2 TUBA1C ALDH9A1 HECTD4 MRPL3 ERCC6L2 CTBP1 FBXL3 OTUD6B ECPAS PIK3C2A HNRNPUL2 MAP2K3 WDR47 ME3 NOPCHAP1 CAPRIN2 PKD1 COG5 MTFR1L SGSH RUBCN FAXDC2 HFE CAMSAP2 MORC2 EFHC1 CENPP SUDS3 CFAP61 CTSC SIK2 WDR49 SLC35B3 DNAJC13 CSAD ATG2B WDR36 MGAT5 MBOAT1 TMEM94 TOGARAM1 ARHGAP5 LACC1 LGALS3 CR1 RAB40C REST S100A4 GCNT1 FAM193B PTGFRN ZKSCAN1 YWHAE CTNND1 SRFBP1 ETHE1 KCTD10 SON ADIPOR1 IPO7 ACADVL DENND6A PLEKHM3 ADAMTSL4 SMAD4 ZNF623 PDCD6IP POLR2B IP6K2 ANKMY2 CARM1 MYLIP CAND1 HIVEP1 SPTLC1 SDHD DPYSL3 TBC1D23 TTC21B UBN2 HS1BP3 RNF215 FKTN
Column: 41467_2025_62964_MOESM10_ESM.xlsx-Macro1-gene

Paper: PMC12375038 (part 10 of 17)
